Paper: PMC6249814 (part 3 of 3)
Source: Rummagene, which extracts columns of genes from supplementary tables. Genes are given as human symbols even where the study used another organism, and not in the table's order.

Column: 13054_2018_2242_MOESM8_ESM.xlsx-Trends_RvsNR-Unnamed_8
Genes (118): ADISSP ANKS1A ARG1 ARHGAP29 ARRDC3 ASPH ATRN AVPR1A BMPR1A CALR CATSPERB CCDC167 CCL5 CCR3 CD247 CD302 CD33 CDK5R1 CLC CPA3 CPM CRYZ CYYR1 DNAJC9 DSCC1 DUSP5 E2F3 ERLIN2 FCER1A FGD6 FKBP5 FLT3 FMN1 FZD3 G0S2 GCNT4 GPER1 GPR171 GPR18 GPR82 GRB10 GZMH GZMM H2BC12 H2BC18 H2BC8 H3C1 HACD3 HELB HIBCH HSPH1 ICOS IFT38 IKZF2 IL1R2 IL5RA IRAK3 IRF8 IRS2 KLF9 KLRG1 LCK LRATD2 MACIR MAGEH1 MAOA MATK MEST MOCS3 MSR1 MTRFR MYBL1 MYO7A NACC2 NPM3 NT5C3B NUDT3 PAICS PCSK9 PICK1 PLD3 PLS3 PM20D2 PTGDR2 RASGEF1A RBKS RBM3 RGS1 RHOH SH2D1A SLC36A4 SLC39A14 SLC7A7 SOD1 SORT1 SOX4 ST6GALNAC3 STS STYXL1 SYTL2 TCN2 TIGIT TKTL1 TMED8 TMEM252 TMEM97 TMIGD3 TNNC2 TPST1 TRIM13 TSEN54 TUBA1B VSIG4 ZBTB16 ZFP82 ZNF10 ZNF784 ZSCAN12
